Paper: PMC11448263
Source: Rummagene, which extracts columns of genes from supplementary tables. Genes are given as human symbols even where the study used another organism, and not in the table's order.

Column: spectrum.00101-24-s0008.xlsx-Sheet1-Supplementary_Table_2_Target_genes_and_the_primers_used_for_RT-qPCR
Genes (9): GAPDH, CXCL10, IFIT3, IFIT2, SP110, MX1, RSAD2, CMPK2, SP140
